Paper: PMC6579998
Source: Rummagene, which extracts columns of genes from supplementary tables. Genes are given as human symbols even where the study used another organism, and not in the table's order.

Column: mmr-20-01-0559.nxml--Unnamed_0
Caption: the levels of TGFβ1 and β3/MMP-2, −3, −7, −8, −9, −10, −12 and −13 (**Table III**)  Association between the levels of TGFβ/MMPs and degree of lens dislocation variable in CEL group and also association between the levels of TGFβ/MMPs and age in CEL and CC groupsTGFβ1TGFβ2TGFβ3MMP2MMP3MMP7MMP8MMP9MMP10MMP12MMP13
Genes (8): MMP10, MMP12, MMP13, MMP2, MMP3, MMP7, MMP8, MMP9
